Source: Rummagene, which extracts columns of genes from supplementary tables. Genes are given as human symbols even where the study used another organism, and not in the table's order.

Genes (6): HLA-A LHPP CXCL14 STING1 TLR2 CCR7
Column: cancers-15-01333.nxml--Downregulated_Genes

Paper: PMC9954575
